Source: Rummagene, which extracts columns of genes from supplementary tables. Genes are given as human symbols even where the study used another organism, and not in the table's order.

Genes (28): ACADL AP1S3 AP5M1 ATF3 ATP6V1E1 CD1D CHMP4A CLCC1 DMC1 GK GPBP1 INSL3 KCNMB3 LYPLA2 MGAT3 NDUFAF3 PFDN1 POU3F2 PREB PTH1R RAB3A RAP2B RILPL2 SLC25A29 SLC7A8 SOX13 TRIM47 WNT5A
Column: EMS117977-supplement-Supplementary_Data2.xlsx-6235_preselected_GeneSets-Unnamed_1018
Caption: run the final BubbleMap analysis, we used a total of 24 selected gene sets (**Supplementary Data 2**)

Genes (28): ATP8B2 BAG3 CDK10 DCLRE1A DEFB131A FARP1 FGFR4 FOXO4 GLRX GPX1 GRIN2C HSPD1 PDAP1 PDE6A PHF21A PKN3 PLEKHG6 PRKCD RAB1B RTN4RL2 SEZ6L SLFN12L SRSF8 TBXAS1 TNF TNP1 VDAC1 WNT5B
Column: EMS117977-supplement-Supplementary_Data2.xlsx-6235_preselected_GeneSets-Unnamed_1019
Caption: run the final BubbleMap analysis, we used a total of 24 selected gene sets (**Supplementary Data 2**)

Genes (28): ABCA13 ADD3 ALAS2 AZU1 BHMT CD83 CYTH3 EFHD1 EGR4 ENPP2 FEV FGF13 KCNE3 LILRB4 MGLL MRPL55 NXT2 RIPPLY3 RP9 SCFD1 SDHB STAC2 TAP1 TMEM109 TNPO2 TRAF6 WNT6 YWHAZ
Column: EMS117977-supplement-Supplementary_Data2.xlsx-6235_preselected_GeneSets-Unnamed_1020
Caption: run the final BubbleMap analysis, we used a total of 24 selected gene sets (**Supplementary Data 2**)

Genes (28): ADCYAP1R1 ADD1 AKIRIN2 APEX1 B3GALT4 CFAP65 CFB CLCA2 CNKSR2 ESAM HOXA11 LASP1 LCT LRCH3 MKKS NDUFS5 NLRP10 RAB13 RAB3C RGS7 SIVA1 SUGP1 SYT2 TBX3 TPP1 TRAF3 WNT7A ZBTB16
Column: EMS117977-supplement-Supplementary_Data2.xlsx-6235_preselected_GeneSets-Unnamed_1021
Caption: run the final BubbleMap analysis, we used a total of 24 selected gene sets (**Supplementary Data 2**)

Genes (27): ANK1 CALCRL CARHSP1 CD59 CLIC2 COX7B ERF GOLPH3 IGSF8 IHH KDM6B LRP1 MACIR MASP1 NAP1L1 OGT PFKFB1 PSEN2 RASGRP1 RRBP1 SGCD SPI1 STRC SUMO1 TPCN1 TRAK2 WNT7B
Column: EMS117977-supplement-Supplementary_Data2.xlsx-6235_preselected_GeneSets-Unnamed_1022
Caption: run the final BubbleMap analysis, we used a total of 24 selected gene sets (**Supplementary Data 2**)

Genes (27): ACE BCL10 CCNL2 CD2BP2 CHN1 CIRBP CRLF1 CYP1A1 DENND3 ELN FOSL1 IGF2BP1 MDH1 MDM2 MFRP NDEL1 NLK PANX1 PRIM2 RAP2B RESP18 RHCG SSBP4 STEAP3 STRADB TNXB WNT8A
Column: EMS117977-supplement-Supplementary_Data2.xlsx-6235_preselected_GeneSets-Unnamed_1023
Caption: run the final BubbleMap analysis, we used a total of 24 selected gene sets (**Supplementary Data 2**)

Genes (27): ACACA ADCY7 ASB16 B3GALT2 CD14 CDC37 CHAF1B CYBA DAGLA DLG2 EFNB3 ENTPD2 FRMD5 HSPA14 INS ITGA10 ITGA6 MRPS14 NGEF PHYHIP PLCB2 RAP2A SQSTM1 STRBP TNFRSF19 TPI1 WNT8B
Column: EMS117977-supplement-Supplementary_Data2.xlsx-6235_preselected_GeneSets-Unnamed_1024
Caption: run the final BubbleMap analysis, we used a total of 24 selected gene sets (**Supplementary Data 2**)

Genes (27): ADGRE1 ARHGAP45 ATP5MJ BCL2A1 C22orf23 CCL26 CLMB CSDE1 DCAF6 GABRB1 GBX2 GOLPH3L JTB KDELR2 KPNB1 NDUFA7 NOTCH1 OPTN PDE1B PPP1R13L RB1CC1 SLC2A8 SLC8A3 SNCA TMIGD1 TNFRSF19 WNT9A
Column: EMS117977-supplement-Supplementary_Data2.xlsx-6235_preselected_GeneSets-Unnamed_1025
Caption: run the final BubbleMap analysis, we used a total of 24 selected gene sets (**Supplementary Data 2**)

Genes (26): AMPD2 APBA2 ARRDC4 ASB18 CAB39 CD33 CLBA1 COL6A3 CRYZ FBLN7 FCF1 H2BC21 IL13 ISLR LTB MAPK10 NUP93 OAZ2 PINK1 PSMB7 PXN RAP2C RUNX1T1 SLC22A8 SUCLG1 WNT9B
Column: EMS117977-supplement-Supplementary_Data2.xlsx-6235_preselected_GeneSets-Unnamed_1026
Caption: run the final BubbleMap analysis, we used a total of 24 selected gene sets (**Supplementary Data 2**)

Genes (24): CDKN3 DBP DENND1C ETV1 GIMAP5 GLDC GMFB GPATCH2L GRID2IP IDI1 IFNL1 IHO1 ISG20 KCNMB1 LIF LMBRD1 NKX2-1 PF4 PTGIR PTHLH SLC1A3 SYN1 TP53 XCL1
Column: EMS117977-supplement-Supplementary_Data2.xlsx-6235_preselected_GeneSets-Unnamed_1027
Caption: run the final BubbleMap analysis, we used a total of 24 selected gene sets (**Supplementary Data 2**)

Genes (25): AAMDC ABCD4 ACOT7 BCL10 BCL6 CASP3 CTTNBP2NL DYNLL1 EGR1 FLI1 HIGD1A IFI16 ITM2C KCNN4 LIF LILRA2 MST1 OSTN P4HTM PRKAR2B RAPH1 SSTR4 TENT4B XCL2 ZUP1
Column: EMS117977-supplement-Supplementary_Data2.xlsx-6235_preselected_GeneSets-Unnamed_1028
Caption: run the final BubbleMap analysis, we used a total of 24 selected gene sets (**Supplementary Data 2**)

Genes (26): AATF AKT1 ALS2 AQP12A ATP2B4 C19orf12 CMTM3 DENND4A FZD7 GALR3 GRB14 HDHD3 HOXA10 KRT1 MOV10 NHS NSUN7 P3H3 PSMB9 RAMP2 RNF44 RUFY3 SLC27A3 TAF11 TWIST2 ZFP91
Column: EMS117977-supplement-Supplementary_Data2.xlsx-6235_preselected_GeneSets-Unnamed_1029
Caption: run the final BubbleMap analysis, we used a total of 24 selected gene sets (**Supplementary Data 2**)

Genes (25): ADGRB3 AGPAT5 CA7 CDH1 CISH DEFB125 EGR3 ESPL1 FAHD1 GRM7 HBP1 KCNF1 LAMB2 MARCO NID2 P3H3 PFKFB3 PKD2 PRKAA2 PTPRM SLC17A2 TAF10 TNFSF4 TRAF3 VCP
Column: EMS117977-supplement-Supplementary_Data2.xlsx-6235_preselected_GeneSets-Unnamed_1030
Caption: run the final BubbleMap analysis, we used a total of 24 selected gene sets (**Supplementary Data 2**)

Genes (24): ADGRB2 AFG2A BRIP1 CD3E CFI CNKSR2 COQ8B COX7A2L DHRS9 DKK1 ETV5 FBXO25 GALNS ICAM5 IL1RAPL1 INHBA ISL1 MTA1 NRXN3 PON1 PRKAR1A PRKD2 SOX12 SUMF1
Column: EMS117977-supplement-Supplementary_Data2.xlsx-6235_preselected_GeneSets-Unnamed_1031
Caption: run the final BubbleMap analysis, we used a total of 24 selected gene sets (**Supplementary Data 2**)

Genes (24): AGRN AKT1S1 APBA1 ATRAID BCAS1 C14orf119 CA2 CCL4 CYP26B1 DRC3 EHD2 GDPD3 HOXA10 KCTD1 PAK2 PSMD11 SHMT1 SOX14 STAB2 SYT9 TGM6 UCP3 YPEL5 ZNF593
Column: EMS117977-supplement-Supplementary_Data2.xlsx-6235_preselected_GeneSets-Unnamed_1032
Caption: run the final BubbleMap analysis, we used a total of 24 selected gene sets (**Supplementary Data 2**)

Genes (24): BNIP3 CD72 CLIC4 COX7B2 DHRS11 EDNRA EIF4ENIF1 EVA1C GPR176 HSP90B1 KIR2DL3 NEUROD1 NUP88 PARP8 PIP5K1A RBM22 RGS20 RPUSD1 SLC4A11 SPACA7 TRIB1 TXLNG UNC119 ZNF844
Column: EMS117977-supplement-Supplementary_Data2.xlsx-6235_preselected_GeneSets-Unnamed_1033
Caption: run the final BubbleMap analysis, we used a total of 24 selected gene sets (**Supplementary Data 2**)

Genes (24): ACIN1 ADAMTS5 AGRN AIM2 CA10 CALM3 CAP1 CAV2 CLEC7A CPB1 GSN HNRNPH2 LDB2 MYORG NLGN3 PLAG1 PSMC3IP RAB11B TBCD TBX6 TLR3 TMEM239 TMEM65 TNFAIP8
Column: EMS117977-supplement-Supplementary_Data2.xlsx-6235_preselected_GeneSets-Unnamed_1034
Caption: run the final BubbleMap analysis, we used a total of 24 selected gene sets (**Supplementary Data 2**)

Genes (22): ADRA2A BUB3 CADM1 FUCA1 GDPD3 GPR180 HMGA2 HSPA12B ING2 LIMK1 MAP4K2 NEUROD4 PARG PLEK PNLDC1 PPT1 RAB5IF SYNJ2BP TUBA8 UBALD2 URI1 WNT6
Column: EMS117977-supplement-Supplementary_Data2.xlsx-6235_preselected_GeneSets-Unnamed_1035
Caption: run the final BubbleMap analysis, we used a total of 24 selected gene sets (**Supplementary Data 2**)

Genes (23): ABHD11 ARL4A CD58 DDIT3 DHRS11 ELK3 HNRNPA2B1 INHA MAFF MAVS MUC2 MYH2 NAA20 NOS1 PLEKHA6 PRKACG RAB30 RUBCNL SLC25A18 STOM SYT5 TRPC4 UGT1A5
Column: EMS117977-supplement-Supplementary_Data2.xlsx-6235_preselected_GeneSets-Unnamed_1036
Caption: run the final BubbleMap analysis, we used a total of 24 selected gene sets (**Supplementary Data 2**)

Genes (24): ATP2B3 AVPR1B BMP4 BTLA CASP9 CBLN4 CHRDL1 CTNNB1 CTSS FAXDC2 HPCA LRRK2 LYN MYO16 PBX3 PMAIP1 POLR3H RABGAP1 RIOK3 SLC66A3 SNAP25 STYK1 SVIL SYNE4
Column: EMS117977-supplement-Supplementary_Data2.xlsx-6235_preselected_GeneSets-Unnamed_1037
Caption: run the final BubbleMap analysis, we used a total of 24 selected gene sets (**Supplementary Data 2**)

Genes (22): ANKRD17 BMP3 CCN4 EVX1 HHLA2 HOGA1 KPNA2 MDH1 MTX2 NASP PBX2 PID1 PPP1R17 PRDX1 S100A16 SLC25A15 SMAD9 SPG11 TEKT2 TIMM44 TTYH1 UNC93B1
Column: EMS117977-supplement-Supplementary_Data2.xlsx-6235_preselected_GeneSets-Unnamed_1038
Caption: run the final BubbleMap analysis, we used a total of 24 selected gene sets (**Supplementary Data 2**)

Genes (21): CAB39 CAP2 CYRIB HAMP INPP5B MALSU1 OSBPL8 P4HB PAX1 PDE4D PRELID3A PRSS22 PSPC1 RNF31 SNF8 SYT13 TOB1 TRPC5 TUBA1A ZCCHC17 ZNF174
Column: EMS117977-supplement-Supplementary_Data2.xlsx-6235_preselected_GeneSets-Unnamed_1039
Caption: run the final BubbleMap analysis, we used a total of 24 selected gene sets (**Supplementary Data 2**)

Genes (22): AP3B1 APBB3 BPIFB4 CNN2 DUSP9 FGF19 HACD3 HYAL1 IRX3 LCE3C LRRTM4 MDH2 PCDHGB2 PRPF18 RAB22A RNF43 SLC37A4 SLC39A4 SMAD6 SPCS1 STOX1 TNIP1
Column: EMS117977-supplement-Supplementary_Data2.xlsx-6235_preselected_GeneSets-Unnamed_1040
Caption: run the final BubbleMap analysis, we used a total of 24 selected gene sets (**Supplementary Data 2**)

Genes (22): ACSS2 CCDC88B COL1A2 CTSW FFAR2 FGF18 GLUD1 GYG1 IL38 LRRTM3 MRPS21 NBEA PIK3R4 POLR3D POPDC1 PYY SLC23A1 SNX7 THOC5 TRMT11 TRPC7 TUBA4A
Column: EMS117977-supplement-Supplementary_Data2.xlsx-6235_preselected_GeneSets-Unnamed_1041
Caption: run the final BubbleMap analysis, we used a total of 24 selected gene sets (**Supplementary Data 2**)

Genes (22): APBB2 ARFIP2 C5AR1 COX7A2L DRC9 EN1 ENDOD1 EXOC5 FGF14 KCNQ1 KCTD11 LRRK2 LRRTM1 PENK PF4V1 PSMB6 SEMA4D SPAG4 ST8SIA2 TH TMEM71 TREML1
Column: EMS117977-supplement-Supplementary_Data2.xlsx-6235_preselected_GeneSets-Unnamed_1042
Caption: run the final BubbleMap analysis, we used a total of 24 selected gene sets (**Supplementary Data 2**)

Genes (21): ADAM8 ARHGAP28 CASP12 COMT CTSK CYTIP FAIM2 FGF17 IDE MCF2L MYL9 NRIP3 PLSCR1 PSMD13 SERPINC1 SMYD1 STAT3 TECPR1 TREX2 WDR83 ZNF354C
Column: EMS117977-supplement-Supplementary_Data2.xlsx-6235_preselected_GeneSets-Unnamed_1043
Caption: run the final BubbleMap analysis, we used a total of 24 selected gene sets (**Supplementary Data 2**)

Genes (22): ARFIP1 CYBB DAAM2 FZD6 GNMT HFE IDH3B IFNK ITM2B MC3R NRP1 PSMD12 PSME2 PTGER2 PYGO2 RNF39 S100A10 SAMHD1 SPMIP6 STOML2 TMEM259 TUBA4B
Column: EMS117977-supplement-Supplementary_Data2.xlsx-6235_preselected_GeneSets-Unnamed_1044
Caption: run the final BubbleMap analysis, we used a total of 24 selected gene sets (**Supplementary Data 2**)

Genes (21): ACSL4 ADGRL2 ANXA5 ATP5F1C BCL2 BUB1B CAST FGF10 HLA-DMB KATNB1 KCNJ4 LGALS3BP LRRK2 MRPL27 PGK1 PPP1R16B PRKAG3 SLC6A4 SMAD2 TAX1BP3 UBE2O
Column: EMS117977-supplement-Supplementary_Data2.xlsx-6235_preselected_GeneSets-Unnamed_1045
Caption: run the final BubbleMap analysis, we used a total of 24 selected gene sets (**Supplementary Data 2**)

Genes (22): CCN5 CCND2 CD44 COL1A2 DRAP1 EN1 EN2 FA2H GBP5 GPR15LG HOMER2 NAE1 NCAN NRK PLBD1 PLEK PRSS12 RBM19 SIRT4 SLC20A2 SLC22A17 TREM1
Column: EMS117977-supplement-Supplementary_Data2.xlsx-6235_preselected_GeneSets-Unnamed_1046
Caption: run the final BubbleMap analysis, we used a total of 24 selected gene sets (**Supplementary Data 2**)

Genes (20): ATP6V0D1 ECM1 EN2 FNIP1 GAPT GNAI3 GSKIP HDAC4 HHIP ITPA JTB LTBP2 RETSAT RINT1 SLC24A2 SLC25A24 UBL5 ULK1 WFDC2 WNT8B
Column: EMS117977-supplement-Supplementary_Data2.xlsx-6235_preselected_GeneSets-Unnamed_1047
Caption: run the final BubbleMap analysis, we used a total of 24 selected gene sets (**Supplementary Data 2**)

Genes (21): ABCG2 AIFM2 ARFIP1 C1orf122 CALD1 CASK CD48 CEP126 DEFB135 EPCAM FGF10 LRRTM4 NME5 P2RY12 PLEKHG3 RIPK1 SNX11 UBE2O UNC5CL UQCC1 URM1
Column: EMS117977-supplement-Supplementary_Data2.xlsx-6235_preselected_GeneSets-Unnamed_1048
Caption: run the final BubbleMap analysis, we used a total of 24 selected gene sets (**Supplementary Data 2**)

Genes (21): BEST2 C3 CASQ2 CSRNP3 DRC4 ELOVL4 ELP5 EMB GRPEL2 HOMER1 HOMER2 IL31RA MSRB3 NCAN NECTIN3 PARK7 POPDC1 SLC25A6 TULP4 VPS53 XPO7
Column: EMS117977-supplement-Supplementary_Data2.xlsx-6235_preselected_GeneSets-Unnamed_1049
Caption: run the final BubbleMap analysis, we used a total of 24 selected gene sets (**Supplementary Data 2**)

Genes (22): ABCB4 ADAM8 BCAP31 CCDC157 CRACR2A HOXC6 IL9 MS4A14 NPRL2 PCK1 PDCD2 PDK4 PLAC8 PTRH1 ROR2 RPA1 TAX1BP3 TNP1 TPM2 TRIM13 YWHAE ZNF681
Column: EMS117977-supplement-Supplementary_Data2.xlsx-6235_preselected_GeneSets-Unnamed_1050
Caption: run the final BubbleMap analysis, we used a total of 24 selected gene sets (**Supplementary Data 2**)

Genes (22): CBX8 CCDC125 CCDC74B CHRNB1 CIMIP1 CLN8 CLSTN3 DDX47 GDNF GNAI3 KLHL7 KPNA4 LMNA MLKL PGLYRP2 RPP14 S100A14 SHH SLC37A4 TPM3 ULK1 VAMP2
Column: EMS117977-supplement-Supplementary_Data2.xlsx-6235_preselected_GeneSets-Unnamed_1051
Caption: run the final BubbleMap analysis, we used a total of 24 selected gene sets (**Supplementary Data 2**)

Genes (21): ABCC8 ABCG4 ADAM23 ARPC2 ARX BCL2L10 CHMP2A COX6A2 FKBP9 HILPDA IFI35 KMT2E LHB MMRN2 NPAS2 NPM1 NTNG2 POMT1 S100A10 SMPD3 ZNF831
Column: EMS117977-supplement-Supplementary_Data2.xlsx-6235_preselected_GeneSets-Unnamed_1052
Caption: run the final BubbleMap analysis, we used a total of 24 selected gene sets (**Supplementary Data 2**)

Genes (22): ATP2B4 BMP5 EDN3 ELF3 ENY2 FUCA2 GATA1 HOXC4 KIT MGST3 MOAP1 NLRP3 PI4K2A PLA2G7 PTPN12 SELP STARD3 TLCD2 UCN VEZF1 VPS18 YWHAB
Column: EMS117977-supplement-Supplementary_Data2.xlsx-6235_preselected_GeneSets-Unnamed_1053
Caption: run the final BubbleMap analysis, we used a total of 24 selected gene sets (**Supplementary Data 2**)

Genes (21): ABHD2 BNIP1 CDYL COX20 FOXRED1 FZD6 HOXC5 KIDINS220 LIG3 LMX1A NOTCH2 PDZD2 PRKACG SETD6 SLC17A9 SLC39A4 SLC7A8 SYK TCP1 UBAC2 VAMP7
Column: EMS117977-supplement-Supplementary_Data2.xlsx-6235_preselected_GeneSets-Unnamed_1054
Caption: run the final BubbleMap analysis, we used a total of 24 selected gene sets (**Supplementary Data 2**)

Genes (22): ACIN1 ASS1 BIRC7 CD244 ETF1 FLVCR2 GATA3 GUK1 IQCH ISL2 KCNQ1 MRPL44 MRPS34 PLEKHA1 POLR3B PPT1 RASGRP3 SCHIP1 SDHAF1 TBC1D17 TNFRSF11B VTN
Column: EMS117977-supplement-Supplementary_Data2.xlsx-6235_preselected_GeneSets-Unnamed_1055
Caption: run the final BubbleMap analysis, we used a total of 24 selected gene sets (**Supplementary Data 2**)

Genes (20): AURKAIP1 BCL10 CALCA CDH13 CGGBP1 DIS3L GTF2A1 KREMEN2 MRPL2 NFS1 OGA PRKCG RFTN2 SFRP1 SLC8A2 SPATA18 STIL TENM1 TMEM69 TPD52L2
Column: EMS117977-supplement-Supplementary_Data2.xlsx-6235_preselected_GeneSets-Unnamed_1056
Caption: run the final BubbleMap analysis, we used a total of 24 selected gene sets (**Supplementary Data 2**)

Genes (22): ABHD16B BCL6B CCDC80 CDS1 CYFIP1 DYNC1LI1 FGB GNAT3 HS3ST3B1 KCMF1 MAP1A MRPS10 PPP1R12A PPP2R3C RAN RDH10 ROBO4 SLC4A4 SNX14 TBC1D13 THOP1 TPST1
Column: EMS117977-supplement-Supplementary_Data2.xlsx-6235_preselected_GeneSets-Unnamed_1057
Caption: run the final BubbleMap analysis, we used a total of 24 selected gene sets (**Supplementary Data 2**)

Genes (22): BPIFA2 CFAP298 CLEC6A CYP27B1 DEFB103A DIRAS3 DSCAM LARGE1 MAJIN MITF PRKACA PSTPIP1 PYY SCRT2 SERPIND1 SHISA9 SLC22A17 SPRED2 THEMIS2 TMEM64 TSPAN33 UXS1
Column: EMS117977-supplement-Supplementary_Data2.xlsx-6235_preselected_GeneSets-Unnamed_1058
Caption: run the final BubbleMap analysis, we used a total of 24 selected gene sets (**Supplementary Data 2**)

Genes (19): ACOT9 ACTB AGBL4 APBB1 BMP7 CCND1 CP DAG1 ELAVL4 GSDMA MYADM OXR1 PMAIP1 RHOB SIRPD TBX20 TFB2M TNFRSF21 TRADD
Column: EMS117977-supplement-Supplementary_Data2.xlsx-6235_preselected_GeneSets-Unnamed_1059
Caption: run the final BubbleMap analysis, we used a total of 24 selected gene sets (**Supplementary Data 2**)

Genes (21): ANGPTL7 B3GAT2 BRI3BP C5AR1 CASKIN1 EHD2 HAGH HEXB ICOSLG IRF3 LIG3 MED15 MMP2 NUDT4 POU3F4 SATB1 SIRPG SLC30A5 TTC39B UBA7 WNT7A
Column: EMS117977-supplement-Supplementary_Data2.xlsx-6235_preselected_GeneSets-Unnamed_1060
Caption: run the final BubbleMap analysis, we used a total of 24 selected gene sets (**Supplementary Data 2**)

Genes (21): AGR2 AP4S1 CASKIN2 CDH10 CHAF1B CHRNB4 CIB1 CNN2 COX7A2 CSTF2 HIPK3 HTN3 IRGM MLH3 PHYHIP SAR1A SLC25A44 SLC43A1 TRPM6 TXNIP ZNF343
Column: EMS117977-supplement-Supplementary_Data2.xlsx-6235_preselected_GeneSets-Unnamed_1061
Caption: run the final BubbleMap analysis, we used a total of 24 selected gene sets (**Supplementary Data 2**)

Genes (21): ACIN1 ACTB ADAP1 C6orf47 CDH11 CHRNA2 CLASP2 CYP19A1 HAP1 LRP2 MS4A2 MT3 NBN NOS1AP OGFRL1 PPP3CA RPE SCAMP3 SLC25A37 SMC1B WBP4
Column: EMS117977-supplement-Supplementary_Data2.xlsx-6235_preselected_GeneSets-Unnamed_1062
Caption: run the final BubbleMap analysis, we used a total of 24 selected gene sets (**Supplementary Data 2**)

Genes (22): ADCY7 ADRA1D ARPC1B CD86 CDK16 CLRN3 COXFA4 CRYL1 DARS1 ECPAS JUP LMO3 LTN1 MCM3 PLA2G7 PLXNB3 PPP2R3C RPL36AL RPS27A SYNJ2 TAMM41 TOMM34
Column: EMS117977-supplement-Supplementary_Data2.xlsx-6235_preselected_GeneSets-Unnamed_1063
Caption: run the final BubbleMap analysis, we used a total of 24 selected gene sets (**Supplementary Data 2**)

Genes (20): AOX1 BRCA1 C1orf115 CHMP4A CKB COCH CTRL ERF GGTLC1 HOXB2 KNTC1 KPNA1 NOS1 NUDT22 RAB11FIP1 SCAMP2 SLC22A4 SOCS2 TTN WASF2
Column: EMS117977-supplement-Supplementary_Data2.xlsx-6235_preselected_GeneSets-Unnamed_1064
Caption: run the final BubbleMap analysis, we used a total of 24 selected gene sets (**Supplementary Data 2**)

Genes (20): AP1S1 CDH1 CLIC3 COL6A3 CSNK2A2 GLIS3 HFE KCNH2 LRRC4C MRGPRF N4BP2L1 NOS2 PCM1 PITPNA PTPRC SCUBE2 SERBP1 SFXN3 TNIP2 ZNF710
Column: EMS117977-supplement-Supplementary_Data2.xlsx-6235_preselected_GeneSets-Unnamed_1065
Caption: run the final BubbleMap analysis, we used a total of 24 selected gene sets (**Supplementary Data 2**)

Genes (21): ACTR3 AIM2 APC CA12 CLINT1 CLPS COMTD1 CRMP1 CSNK2A1 EXD1 FAM170A KNG1 RHBG S100A14 SHC4 SLC35C1 STIMATE TC2N TMEM208 TNNI1 ZNF771
Column: EMS117977-supplement-Supplementary_Data2.xlsx-6235_preselected_GeneSets-Unnamed_1066
Caption: run the final BubbleMap analysis, we used a total of 24 selected gene sets (**Supplementary Data 2**)

Genes (20): ACADL AIFM1 DRAM2 EED ERG FERD3L H4C8 IKBKE ING2 IYD KIAA0825 LAYN MAP4 MAVS NAPA RTN2 SEMA3A SLC29A4 WBP1 ZIC5
Column: EMS117977-supplement-Supplementary_Data2.xlsx-6235_preselected_GeneSets-Unnamed_1067
Caption: run the final BubbleMap analysis, we used a total of 24 selected gene sets (**Supplementary Data 2**)

Genes (22): AKR1B15 ATF5 ATP6V1A AURKA CHPF CX3CL1 DMTN EIF1 EXOC8 FEZ1 GHRL GPR183 GRIN2C GTPBP4 H4C15 LDOC1 LRP2BP MED26 NFIA SCUBE1 TGM2 ZNF622
Column: EMS117977-supplement-Supplementary_Data2.xlsx-6235_preselected_GeneSets-Unnamed_1068
Caption: run the final BubbleMap analysis, we used a total of 24 selected gene sets (**Supplementary Data 2**)

Genes (20): BAIAP2 BPHL CGAS CIB1 CLINT1 CTAGE1 CTSV CYBC1 FSTL1 GRID1 GUF1 IL34 LTA4H ORAI1 P2RX5 PEX7 SOX30 TIPRL TNFAIP6 ZMYM2
Column: EMS117977-supplement-Supplementary_Data2.xlsx-6235_preselected_GeneSets-Unnamed_1069
Caption: run the final BubbleMap analysis, we used a total of 24 selected gene sets (**Supplementary Data 2**)

Genes (22): BDKRB2 CA2 CHRNA6 COL11A2 DPP10 DTX3 EIF2S3 EMILIN3 H2BC21 LACTB2 MRPL41 MT3 MYL12B NFKB1 NME1 PARL PIAS2 SCRT2 SSC4D STK4 TCEAL9 TNFRSF17
Column: EMS117977-supplement-Supplementary_Data2.xlsx-6235_preselected_GeneSets-Unnamed_1070
Caption: run the final BubbleMap analysis, we used a total of 24 selected gene sets (**Supplementary Data 2**)

Genes (20): ASB2 ASTN2 ATP1B1 AURKA BAG1 HMGA1 IKBKB LYRM2 MED14 MRE11 NKX2-1 NR2F2 PJA1 PTHLH STMN4 TCIRG1 TINAGL1 TRIM38 VRK2 WFDC5
Column: EMS117977-supplement-Supplementary_Data2.xlsx-6235_preselected_GeneSets-Unnamed_1071
Caption: run the final BubbleMap analysis, we used a total of 24 selected gene sets (**Supplementary Data 2**)

Genes (21): AKT1 ASB5 BAG6 CHODL CTNND2 DNAJC14 ENTPD7 FGF20 FOLR1 FRMPD1 HNRNPD IL6ST MCU NFKBIA OTULINL RFESD SLAMF6 SYBU TOP2A VPS33B WFDC6
Column: EMS117977-supplement-Supplementary_Data2.xlsx-6235_preselected_GeneSets-Unnamed_1072
Caption: run the final BubbleMap analysis, we used a total of 24 selected gene sets (**Supplementary Data 2**)

Genes (21): AKAP5 AKR1B15 CLEC4M DOCK11 GOPC MAP4K3 NADK2 NQO1 OASL OS9 PALM2AKAP2 PEX11A PTHLH RDH13 RSF1 SCG3 SPACA9 STIM1 TIMM10B WFDC11 XIAP
Column: EMS117977-supplement-Supplementary_Data2.xlsx-6235_preselected_GeneSets-Unnamed_1073
Caption: run the final BubbleMap analysis, we used a total of 24 selected gene sets (**Supplementary Data 2**)

Genes (20): ACOT13 ATP5PO BDKRB2 CAV3 CDK18 CRIP1 CTSF CUEDC2 ELOVL7 HLA-DRB4 HSP90AA1 IFNGR2 LRP10 MAP4K3 NOS3 PTOV1 SPARC STAU1 TNNC2 VCPKMT
Column: EMS117977-supplement-Supplementary_Data2.xlsx-6235_preselected_GeneSets-Unnamed_1074
Caption: run the final BubbleMap analysis, we used a total of 24 selected gene sets (**Supplementary Data 2**)

Genes (19): ARHGAP25 BLK COL11A2 CORO1A DMAC2L DNM1L FUT8 FXYD3 GABRG1 KCNB1 KDSR MAP4K4 MRPL20 MRPL49 NR2F1 ODF2L PEX6 ROGDI TMEM127
Column: EMS117977-supplement-Supplementary_Data2.xlsx-6235_preselected_GeneSets-Unnamed_1075
Caption: run the final BubbleMap analysis, we used a total of 24 selected gene sets (**Supplementary Data 2**)

Genes (21): ARHGAP36 CABS1 CACNB1 CCN1 CRKL CSMD3 CXCL3 DHPS DOCK11 GAD2 KCNG1 MED28 MRPS23 OSBPL3 PITPNM1 POLQ PSMA6 RGS14 SMG9 TBK1 TFAP2A
Column: EMS117977-supplement-Supplementary_Data2.xlsx-6235_preselected_GeneSets-Unnamed_1076
Caption: run the final BubbleMap analysis, we used a total of 24 selected gene sets (**Supplementary Data 2**)

Genes (21): ADAM11 APOBEC3A ATP6V1A ETS2 FANCL FBXO2 KCNN4 NCS1 NUP153 OSCP1 PSMA5 RAPGEF2 RBM38 RELN RPS14 RPS6KA2 SLITRK4 ST8SIA4 SYT9 TMEM183A ZFYVE1
Column: EMS117977-supplement-Supplementary_Data2.xlsx-6235_preselected_GeneSets-Unnamed_1077
Caption: run the final BubbleMap analysis, we used a total of 24 selected gene sets (**Supplementary Data 2**)

Genes (21): ADAM10 ADRA2C COQ10A LGR4 MAP4K5 NR2F1 PARP12 RRAGD RTL10 SART1 SLC40A1 SRP19 STXBP3 SYNGR1 TBC1D15 TIMMDC1 TMBIM6 USB1 WDR25 ZBP1 ZNF326
Column: EMS117977-supplement-Supplementary_Data2.xlsx-6235_preselected_GeneSets-Unnamed_1078
Caption: run the final BubbleMap analysis, we used a total of 24 selected gene sets (**Supplementary Data 2**)

Genes (21): AFF4 CD1B CIB1 CYP4F11 CYSLTR2 DHCR24 GFRA4 ITPKA KDELR3 MRPS6 PISD PSMA4 RBBP8NL SERINC3 SFTPB SLC25A4 SNX6 SP2 TIAL1 TSNAX VASP
Column: EMS117977-supplement-Supplementary_Data2.xlsx-6235_preselected_GeneSets-Unnamed_1079
Caption: run the final BubbleMap analysis, we used a total of 24 selected gene sets (**Supplementary Data 2**)

Genes (21): ADAM11 AP2A2 CORO2B DST FCRLA GALM HOXD3 IFIT1 KDM7A LILRB1 LMNB1 NISCH PHKA1 PPP6R3 PTK6 SNRPB SP3 TMEM52B TNFRSF10C TNRC18 TRIM36
Column: EMS117977-supplement-Supplementary_Data2.xlsx-6235_preselected_GeneSets-Unnamed_1080
Caption: run the final BubbleMap analysis, we used a total of 24 selected gene sets (**Supplementary Data 2**)

Genes (21): CAPN14 CREBBP DCP1A FAM133A FSD1 LYN MEIS1 MGAT2 OSBPL8 PLET1 POGZ PRR11 S100A9 SHF SLC29A1 SLC6A12 SP6 TOMM6 UCKL1 VPS33B WIPI1
Column: EMS117977-supplement-Supplementary_Data2.xlsx-6235_preselected_GeneSets-Unnamed_1081
Caption: run the final BubbleMap analysis, we used a total of 24 selected gene sets (**Supplementary Data 2**)

Genes (20): ALOX5 BASP1 CHRM3 CMAS CREB3L3 CYYR1 GSE1 HIGD2A HSPD1 ITGB8 MEF2D PIK3CD RCN2 RHBDD1 RNF24 SERPINI1 SNRPE SOX18 SP7 TCP11
Column: EMS117977-supplement-Supplementary_Data2.xlsx-6235_preselected_GeneSets-Unnamed_1082
Caption: run the final BubbleMap analysis, we used a total of 24 selected gene sets (**Supplementary Data 2**)

Genes (21): CFHR5 CHID1 CRK FCN3 GNAO1 GRM8 HERC1 HHIP IFIT3 MEIS2 NELL1 NUP205 PLAAT3 RGS19 RHOBTB2 RNF20 TCF19 TLNRD1 TUBB4B UBE2K WFS1
Column: EMS117977-supplement-Supplementary_Data2.xlsx-6235_preselected_GeneSets-Unnamed_1083
Caption: run the final BubbleMap analysis, we used a total of 24 selected gene sets (**Supplementary Data 2**)

Genes (20): ADTRP AIFM3 ARPC2 BECN1 CACNG3 CCDC171 CD14 CYP27B1 DARS2 FOXO3 GABRA3 IZUMO4 PPP4R2 PSD3 RASIP1 RNF40 SLC38A5 SOS1 STPG1 TBC1D14
Column: EMS117977-supplement-Supplementary_Data2.xlsx-6235_preselected_GeneSets-Unnamed_1084
Caption: run the final BubbleMap analysis, we used a total of 24 selected gene sets (**Supplementary Data 2**)

Genes (20): CALM3 CDR2L CHRDL1 DEFB107B DNAJA1 EFNA1 ELOVL1 ENOPH1 FMO5 HES1 KIF21A MCL1 NAPB NFIA NOVA1 PPP1R15A SLC25A1 SLC5A2 SUSD4 TMEM256
Column: EMS117977-supplement-Supplementary_Data2.xlsx-6235_preselected_GeneSets-Unnamed_1085
Caption: run the final BubbleMap analysis, we used a total of 24 selected gene sets (**Supplementary Data 2**)

Genes (21): ABCC9 ADAR AGPAT4 ANKRD23 BCL7B C1S CHMP4C CLC GALC GSTZ1 GTF2A1 H3C3 IFNGR2 LRR1 NDRG4 NFE2L2 RPRD1B SENP2 SPTAN1 TUG1 YJU2B
Column: EMS117977-supplement-Supplementary_Data2.xlsx-6235_preselected_GeneSets-Unnamed_1086
Caption: run the final BubbleMap analysis, we used a total of 24 selected gene sets (**Supplementary Data 2**)

Genes (20): ABTB3 CCL24 CCL28 COL9A1 MAP3K14 MAP4K2 MMP13 NCKAP1L OBSCN PARP16 PDK4 POLR2K RAD51 RIGI SLC27A2 SLC5A3 TFAP4 WIPI1 YPEL4 ZNF800
Column: EMS117977-supplement-Supplementary_Data2.xlsx-6235_preselected_GeneSets-Unnamed_1087
Caption: run the final BubbleMap analysis, we used a total of 24 selected gene sets (**Supplementary Data 2**)

Genes (20): CERS6 CHRDL1 CST8 EGF FAS GJB1 GPLD1 HSPD1 KCNE2 LILRB2 LRRN4CL MYL3 PDHA2 PLA2R1 PLIN4 R3HDM1 RANBP1 SNRNP27 SNX8 TPH2
Column: EMS117977-supplement-Supplementary_Data2.xlsx-6235_preselected_GeneSets-Unnamed_1088
Caption: run the final BubbleMap analysis, we used a total of 24 selected gene sets (**Supplementary Data 2**)

Genes (20): ANTXR1 APOO CCDC85B CD300A CDC42SE1 CEP89 CLDN17 CLIC6 ECI1 FSHR GALNT2 HTR2A HTR3B IDH1 ITGA3 KLRF2 LRP10 MDFIC RAB6C TIMM23
Column: EMS117977-supplement-Supplementary_Data2.xlsx-6235_preselected_GeneSets-Unnamed_1089
Caption: run the final BubbleMap analysis, we used a total of 24 selected gene sets (**Supplementary Data 2**)

Genes (20): AKAP8 AP2B1 CEACAM1 DNAJA2 ELK3 FAM110D GADD45B HNRNPC MPV17L NLRP2B PHF1 PPP1R36 RGPD8 RIPPLY3 SCN1B SLC38A6 SLC6A1 SQSTM1 VNN1 YWHAH
Column: EMS117977-supplement-Supplementary_Data2.xlsx-6235_preselected_GeneSets-Unnamed_1090
Caption: run the final BubbleMap analysis, we used a total of 24 selected gene sets (**Supplementary Data 2**)

Genes (19): ANKRD13B APOBEC3F CAB39L CASP2 FAM110D FNDC8 IGSF5 IRF4 ITGA6 LRAT MYL1 NDEL1 NDUFS3 PIBF1 SDCBP SDHAF3 SH3YL1 TTC16 ZFAND2A
Column: EMS117977-supplement-Supplementary_Data2.xlsx-6235_preselected_GeneSets-Unnamed_1091
Caption: run the final BubbleMap analysis, we used a total of 24 selected gene sets (**Supplementary Data 2**)

Genes (18): ARHGAP18 CCL2 CHRNA3 CYB5A DNAJC15 FXR2 IKZF4 IL36R ISG20 PACSIN1 PHACTR3 POLR2L SALL1 SDF4 SLC31A1 SOX5 TSTD2 USP25
Column: EMS117977-supplement-Supplementary_Data2.xlsx-6235_preselected_GeneSets-Unnamed_1092
Caption: run the final BubbleMap analysis, we used a total of 24 selected gene sets (**Supplementary Data 2**)

Genes (19): ACOX1 BACE1 C9orf152 DDX60 NAIP NINJ2 NR4A2 PEX1 PSMB7 RAB3A ROM1 RPRD1A SHISA6 SLF1 SLK SNX6 UBA52 UBASH3A WARS2
Column: EMS117977-supplement-Supplementary_Data2.xlsx-6235_preselected_GeneSets-Unnamed_1093
Caption: run the final BubbleMap analysis, we used a total of 24 selected gene sets (**Supplementary Data 2**)

Genes (19): ACAD11 CD79B CLBA1 CREBRF CTSD DEFB126 ELK3 GCLM KCNH5 MALL PDE9A PSMB1 RNF41 SNX3 SUMO4 TEAD1 TYRO3 USP2 VPS37B
Column: EMS117977-supplement-Supplementary_Data2.xlsx-6235_preselected_GeneSets-Unnamed_1094
Caption: run the final BubbleMap analysis, we used a total of 24 selected gene sets (**Supplementary Data 2**)

Genes (19): ABCD1 ACOX3 ANAPC13 BBS2 CFAP119 CHRD CRYAA CTSD CYLD GMIP HCCS LILRB3 MSTN MYC NDRG1 PTGR1 SOX6 TEAD2 TLN1
Column: EMS117977-supplement-Supplementary_Data2.xlsx-6235_preselected_GeneSets-Unnamed_1095
Caption: run the final BubbleMap analysis, we used a total of 24 selected gene sets (**Supplementary Data 2**)

Genes (18): ACAD10 CYTIP GAR1 GRIK2 HPGDS INHBA LIN54 LIPC MPRIP MYO1D NDUFAB1 NMRK1 NR4A3 PHF23 PIGF PLAGL1 PSMB5 PWP2
Column: EMS117977-supplement-Supplementary_Data2.xlsx-6235_preselected_GeneSets-Unnamed_1096
Caption: run the final BubbleMap analysis, we used a total of 24 selected gene sets (**Supplementary Data 2**)

Genes (19): C8orf82 CCDC69 CD1E CD84 CPA4 DOCK8 ELK4 FADD FAM89B KLHL34 KRTAP10-8 MCCC1 MYO1H NTN1 NUDT16 PHF7 PRKCZ SDHAF4 TDP2
Column: EMS117977-supplement-Supplementary_Data2.xlsx-6235_preselected_GeneSets-Unnamed_1097
Caption: run the final BubbleMap analysis, we used a total of 24 selected gene sets (**Supplementary Data 2**)

Genes (19): AKR1B10 C6orf62 CRB1 DDIT4L EEA1 EHF GGT7 HOXD4 KRTAP10-12 MOK MRPS18C MYO5B NDUFB8 PSMB5 SUPT6H TBC1D14 TLR3 TNIK TPBG
Column: EMS117977-supplement-Supplementary_Data2.xlsx-6235_preselected_GeneSets-Unnamed_1098
Caption: run the final BubbleMap analysis, we used a total of 24 selected gene sets (**Supplementary Data 2**)

Genes (19): ABCB5 ANKFY1 BCR C9orf72 CD226 CHID1 DNAAF1 DPH7 ENTPD8 GCH1 GET3 LECT2 PCBP3 PRKAG3 RASAL2 RBPJ SLC48A1 TPST1 TRAF6
Column: EMS117977-supplement-Supplementary_Data2.xlsx-6235_preselected_GeneSets-Unnamed_1099
Caption: run the final BubbleMap analysis, we used a total of 24 selected gene sets (**Supplementary Data 2**)

Paper: PMC7610367 (part 38 of 42)
